Source: Rummagene, which extracts columns of genes from supplementary tables. Genes are given as human symbols even where the study used another organism, and not in the table's order.

Genes (6): BRD2, DMC1, FSHR, RPL8, STRA8, SYCP3
Column: 40850_2023_Article_170.pdf-5-Genes

Paper: PMC10318752
